Paper: PMC12805727
Gene lists read by software from the paper's tables and supplementary files (Rummagene). Names were converted to human gene symbols, whatever the organism studied; row order is not kept.

Column: 12967_2025_7501_MOESM2_ESM.xlsx-figure2B-HVGs_in_CRIPSR_Effect
Genes (2456): AAMP AARS1 AARS2 AASDHPPT AATF ABCB7 ABCE1 ABCF1 ABHD11 ABT1 ACACA ACIN1 ACLY ACO2 ACSL3 ACSL4 ACTB ACTG1 ACTL6A ACTR10 ACTR1A ACTR2 ACTR3 ACTR5 ACTR6 ACTR8 ADAR ADAT2 ADAT3 ADNP ADRM1 ADSL ADSS2 AFG2A AFG2B AFG3L2 AHCTF1 AHCY AHCYL1 AHR AIFM1 AIRIM AK2 AK6 AKIRIN2 ALDH18A1 ALDOA ALG1 ALG11 ALG12 ALG13 ALG14 ALG2 ALG8 ALYREF AMBRA1 AMD1 ANAPC1 ANAPC10 ANAPC11 ANAPC13 ANAPC15 ANAPC2 ANAPC4 ANAPC5 ANKLE2 ANKRD11 ANKRD17 ANKRD49 ANKRD52 ANLN AP1G1 AP2M1 AP2S1 APC APEX2 AQP7 AQR ARCN1 ARF1 ARF4 ARF6 ARFRP1 ARGLU1 ARHGAP29 ARHGEF7 ARID1A ARID2 ARID4B ARIH1 ARIH2 ARL2 ARMC5 ARMC7 ARNT ARPC3 ARPC4 ASCC3 ASCL1 ASNS ASPM ATF4 ATG9A ATIC ATL2 ATMIN ATP1A1 ATP1B3 ATP2A2 ATP2B1 ATP2C1 ATP5F1A ATP5F1B ATP5F1C ATP5F1D ATP5F1E ATP5ME ATP5MF ATP5MG ATP5PB ATP5PO ATP6AP1 ATP6AP2 ATP6V0B ATP6V0C ATP6V0D1 ATP6V0E1 ATP6V1A ATP6V1B2 ATP6V1C1 ATP6V1D ATP6V1E1 ATP6V1F ATP6V1G1 ATP6V1H ATR ATRIP ATXN7L3 AURKA AURKB BANF1 BANP BAP1 BARD1 BCAR1 BCAS2 BCL2L1 BCL6 BCL9 BCLAF1 BCS1L BDP1 BET1 BIRC2 BIRC5 BIRC6 BLTP2 BMPR1A BMS1 BNIP1 BOP1 BORA BPTF BRAF BRAP BRAT1 BRCA1 BRCA2 BRD2 BRD4 BRD9 BRF1 BRF2 BRIP1 BRIX1 BRK1 BRPF1 BTAF1 BTF3 BTF3L4 BUB1B BUB3 BUD13 BUD23 BUD31 BYSL C19orf25 C19orf53 C1D C1QBP C3orf38 CAB39 CACTIN CAD CAMLG CAND1 CAP1 CAPRIN1 CAPZB CARM1 CARS1 CARS2 CASC3 CBFB CBLL1 CCAR1 CCDC159 CCDC174 CCDC22 CCDC51 CCDC6 CCDC86 CCL4 CCNA2 CCNB1 CCNC CCND1 CCND2 CCND3 CCNE1 CCNF CCNH CCNK CCNL1 CCT2 CCT3 CCT4 CCT5 CCT6A CCT7 CCT8 CD2BP2 CDAN1 CDC123 CDC16 CDC20 CDC23 CDC25B CDC26 CDC27 CDC37 CDC40 CDC42 CDC45 CDC5L CDC6 CDC7 CDC73 CDCA3 CDCA5 CDCA8 CDH1 CDH2 CDIN1 CDIPT CDK1 CDK12 CDK13 CDK2 CDK4 CDK6 CDK7 CDK8 CDK9 CDKN1A CDS2 CDT1 CEBPZ CENATAC CENPA CENPC CENPE CENPH CENPI CENPK CENPM CENPN CENPO CENPP CENPT CENPW CEP192 CEP43 CEP55 CEP85 CEPT1 CERS2 CFAP20 CFAP298 CFL1 CFLAR CHAF1A CHAF1B CHCHD1 CHCHD4 CHD1 CHD4 CHD7 CHD8 CHEK1 CHERP CHKA CHMP2A CHMP3 CHMP4B CHMP5 CHMP6 CHMP7 CHORDC1 CHP1 CHTF18 CHTF8 CIAO1 CIAO2A CIAO2B CIAO3 CIAPIN1 CINP CIP2A CIT CKAP5 CKS1B CLASRP CLNS1A CLP1 CLPB CLSPN CLTC CMIP CMPK1 CMTR1 CNIH4 CNOT1 CNOT11 CNOT2 CNOT3 CNOT4 CNOT9 COA3 COA5 COA6 COA7 COASY COG1 COG2 COG3 COG5 COG7 COG8 COP1 COPA COPB1 COPB2 COPE COPG1 COPS2 COPS3 COPS4 COPS5 COPS6 COPS8 COPZ1 COQ2 COQ4 COQ7 COX10 COX11 COX15 COX17 COX18 COX19 COX4I1 COX5A COX5B COX6A1 COX6B1 COX6C COX7B COX7C COXFA4 CPOX CPSF1 CPSF2 CPSF3 CPSF4 CPSF6 CRAMP1 CRCP CREBBP CRIPTO CRK CRKL CRLS1 CRNKL1 CRTC3 CSDE1 CSE1L CSH2 CSK CSNK1A1 CSNK2A1 CSNK2B CSTF1 CSTF2 CSTF3 CTC1 CTCF CTDNEP1 CTDP1 CTDSPL2 CTNNA1 CTNNB1 CTNNBL1 CTPS1 CTR9 CTU1 CTU2 CUL1 CUL2 CUL3 CWC22 CWF19L2 CXXC1 CYB5B CYB5R4 CYC1 CYCS DAD1 DAP3 DARS1 DARS2 DAXX DAZAP1 DBF4 DBR1 DCAF15 DCLRE1B DCP2 DCPS DCTN2 DCTN3 DCTN5 DCTN6 DDB1 DDI2 DDOST DDX10 DDX11 DDX18 DDX19A DDX20 DDX21 DDX23 DDX24 DDX27 DDX28 DDX39B DDX3X DDX41 DDX42 DDX47 DDX49 DDX5 DDX51 DDX52 DDX54 DDX55 DDX56 DDX59 DDX6 DENR DERL2 DET1 DHDDS DHFR DHODH DHPS DHX15 DHX16 DHX29 DHX30 DHX33 DHX35 DHX36 DHX37 DHX8 DHX9 DICER1 DIDO1 DIS3 DKC1 DLD DLG5 DLST DMAP1 DNAAF10 DNAAF5 DNAJA1 DNAJA3 DNAJC11 DNAJC13 DNAJC17 DNAJC19 DNAJC2 DNAJC21 DNAJC8 DNAJC9 DNLZ DNM1L DNM2 DOCK5 DOHH DOLK DOLPP1 DONSON DOT1L DPAGT1 DPF2 DPH1 DPH2 DPH3 DPH5 DPH6 DPM1 DPM2 DPY19L2 DPY30 DR1 DRAP1 DSCC1 DSN1 DTL DTYMK DUSP4 DUT DYNC1H1 DYNC1I2 DYNLL1 DYNLRB1 DYRK1A E2F1 E2F3 E4F1 EAF1 EAPP EARS2 EBF1 EBNA1BP2 ECD ECT2 EDF1 EED EEF1A1 EEF1B2 EEF1G EEF2 EEF2KMT EEFSEC EFL1 EFR3A EFTUD2 EGFR EGLN1 EIF1 EIF1AD EIF1AX EIF2AK4 EIF2B1 EIF2B2 EIF2B3 EIF2B4 EIF2B5 EIF2S1 EIF2S2 EIF2S3 EIF3A EIF3B EIF3D EIF3E EIF3F EIF3G EIF3H EIF3I EIF3J EIF3M EIF4A1 EIF4A3 EIF4B EIF4E EIF4E2 EIF4G1 EIF4G2 EIF5 EIF5A EIF5AL1 EIF6 EIPR1 ELAC2 ELAVL1 ELL ELMO2 ELOA ELOB ELOC ELOF1 ELP1 ELP2 ELP3 ELP4 ELP5 ELP6 EMC1 EMC2 EMC3 EMC4 EMC6 EMC7 EMSY ENO1 ENY2 EP300 EP400 EPC1 EPC2 EPRS1 ERAL1 ERBB2 ERBB3 ERCC2 ERCC3 ERH ESCO2 ESF1 ESPL1 ESS2 ETF1 EWSR1 EXOC8 EXOSC1 EXOSC10 EXOSC2 EXOSC3 EXOSC4 EXOSC6 EXOSC7 EXOSC8 EXT1 EXT2 EZH2 FADD FAF2 FAM133B FAM32A FAM50A FANCA FANCF FANCI FANCM FARS2 FARSA FARSB FASN FASTKD5 FAU FBL FBXO11 FBXO42 FBXO5 FBXO7 FBXW11 FBXW7 FCF1 FCHO2 FDFT1 FDPS FDX1 FDX2 FDXR FECH FEN1 FERMT1 FERMT2 FGFR1 FIP1L1 FIS1 FKBP1A FLCN FLI1 FLII FLVCR1 FNTA FNTB FOSL1 FOXA1 FOXD4 FOXK1 FOXM1 FOXO3B FOXRED1 FPGS FRG1 FUBP1 FURIN FXN FZR1 G3BP1 G6PD GAB1 GABPA GABPB1 GADD45GIP1 GAK GAPDH GARS1 GART GATA3 GATB GATC GBF1 GCN1 GCSH GEMIN2 GEMIN4 GEMIN5 GEMIN6 GEMIN7 GEMIN8 GET1 GET3 GET4 GFER GFM1 GFM2 GFPT1 GGNBP2 GGPS1 GGTLC2 GIGYF2 GINS1 GINS2 GINS3 GINS4 GLMN GLRX3 GLRX5 GLS GMNN GMPPB GMPS GNA13 GNB1L GNL2 GNL3 GNL3L GNPNAT1 GOLGA7 GOLGA8R GOLT1B GOSR2 GPATCH1 GPI GPKOW GPN1 GPN2 GPN3 GPS1 GPX4 GRB2 GRHL2 GRK2 GRPEL1 GRSF1 GRWD1 GSK3B GSPT1 GTF2A1 GTF2A2 GTF2B GTF2E1 GTF2E2 GTF2F2 GTF2H3 GTF2H4 GTF3A GTF3C1 GTF3C3 GTF3C4 GTF3C5 GTF3C6 GTPBP10 GTPBP4 GTPBP8 GTSE1 GUK1 H2AC15 H2AC17 H2AC20 H2AX H2AZ1 H2BC11 H2BC13 H2BC15 H2BC21 H2BC26 H2BC4 H2BC6 H2BC9 H3-3A HAPSTR1 HARS1 HARS2 HAUS1 HAUS3 HAUS4 HAUS5 HAUS6 HAUS7 HAUS8 HCCS HCFC1 HDAC1 HDAC3 HEATR1 HEATR3 HECTD1 HEMK2 HGS HINFP HIRA HJURP HK2 HMBS HMGA1 HMGB1 HMGCR HMGCS1 HNF1B HNRNPA1 HNRNPA1L2 HNRNPA2B1 HNRNPC HNRNPF HNRNPH1 HNRNPK HNRNPL HNRNPM HNRNPU HOXD13 HS6ST1 HSCB HSD17B10 HSD17B12 HSF1 HSP90AB1 HSP90B1 HSPA13 HSPA14 HSPA5 HSPA8 HSPA9 HSPD1 HSPE1 HTATSF1 HTRA2 HUS1 HUWE1 HYOU1 HYPK IARS1 IARS2 IBA57 ICE1 ICE2 ICMT IDH3A IER3IP1 IFITM3 IGBP1 IGF1R IK IKBKG ILF2 ILF3 ILK IMP3 IMP4 IMPDH2 INCENP ING3 INO80 INTS1 INTS10 INTS11 INTS12 INTS13 INTS14 INTS15 INTS3 INTS5 INTS6 INTS7 INTS8 INTS9 IPO11 IPO13 IPO5 IPO7 IPO9 IPPK IREB2 IRF2 IRF2BP2 IRF4 IRS2 ISCA1 ISCA2 ISCU ISG20L2 ISL1 ISY1 ITGA3 ITGAV ITGB1 ITGB5 ITPK1 JMJD6 JTB JUN JUNB KANSL1 KANSL2 KANSL3 KARS1 KAT8 KATNB1 KCMF1 KCTD10 KCTD5 KDM2A KDM5C KDM8 KDSR KEAP1 KHSRP KIDINS220 KIF11 KIF14 KIF18A KIF18B KIF20A KIF23 KIF2C KIF4A KIN KIRREL1 KLF5 KMT2A KMT2D KNL1 KNTC1 KPNA2 KPNB1 KRAS KRI1 KRR1 KRT18 KRTAP10-9 KRTAP4-11 KRTAP4-2 KRTAP5-7 KTI12 LAMTOR2 LAMTOR3 LAMTOR4 LARP1 LARP7 LARS1 LARS2 LAS1L LCE2B LCMT1 LDB1 LDLR LEMD2 LETM1 LIAS LIG1 LIN54 LIPT1 LMNA LMNB1 LONP1 LRP8 LRPPRC LRR1 LRRC37A2 LRRC37A3 LSG1 LSM11 LSM12 LSM2 LSM3 LSM4 LSM5 LSM6 LSM7 LSM8 LTO1 LUC7L2 LUC7L3 LYRM4 MAD2L1 MAD2L1BP MAD2L2 MAEA MAGOH MAK16 MALSU1 MANF MAP3K7 MAP4K4 MAPK1 MAPK14 MARCHF5 MARK2 MARS1 MARS2 MASTL MAT2A MAU2 MAX MBNL1 MBTPS1 MBTPS2 MCL1 MCM2 MCM3 MCM3AP MCM4 MCM5 MCM6 MCM7 MCMBP MDM2 MDM4 MDN1 MEAF6 MED1 MED10 MED11 MED12 MED13 MED14 MED15 MED16 MED17 MED18 MED19 MED20 MED22 MED23 MED24 MED25 MED26 MED28 MED29 MED30 MED31 MED4 MED6 MED7 MED8 MED9 MEF2C MEMO1 MEN1 MEPCE METAP1 METAP2 METTL1 METTL14 METTL16 METTL17 METTL3 MFAP1 MFN2 MGAT1 MIB1 MICOS10 MIMS1 MIOS MIPEP MIS12 MIS18A MIS18BP1 MLST8 MMGT1 MMS19 MMS22L MNAT1 MNT MOB4 MOCS3 MON2 MORF4L1 MPHOSPH10 MRE11 MRGBP MRM2 MRM3 MRPL10 MRPL12 MRPL13 MRPL14 MRPL15 MRPL16 MRPL17 MRPL18 MRPL19 MRPL2 MRPL20 MRPL21 MRPL22 MRPL23 MRPL24 MRPL27 MRPL28 MRPL3 MRPL32 MRPL33 MRPL34 MRPL35 MRPL36 MRPL38 MRPL39 MRPL4 MRPL40 MRPL41 MRPL43 MRPL44 MRPL45 MRPL46 MRPL47 MRPL48 MRPL49 MRPL51 MRPL53 MRPL55 MRPL57 MRPL58 MRPL9 MRPS10 MRPS11 MRPS12 MRPS14 MRPS16 MRPS17 MRPS18B MRPS18C MRPS2 MRPS21 MRPS22 MRPS23 MRPS24 MRPS25 MRPS26 MRPS27 MRPS30 MRPS31 MRPS34 MRPS35 MRPS5 MRPS6 MRPS7 MRPS9 MRTO4 MSL1 MSTO1 MT1E MT2A MTBP MTCH2 MTERF4 MTF1 MTG1 MTG2 MTHFD1 MTOR MTPAP MTREX MTRF1L MTX2 MUC20 MVD MVK MYB MYBBP1A MYBL2 MYC MYCN MYH9 MZT1 NAA10 NAA15 NAA20 NAA25 NAA35 NAA50 NACA NAE1 NAMPT NAPA NAPG NARS1 NARS2 NAT10 NBAS NCAPD2 NCAPD3 NCAPG NCAPG2 NCAPH2 NCBP1 NCBP2 NCKAP1 NCOA4 NDC1 NDC80 NDE1 NDOR1 NDUFA1 NDUFA10 NDUFA11 NDUFA2 NDUFA3 NDUFA6 NDUFA8 NDUFA9 NDUFAB1 NDUFAF1 NDUFAF3 NDUFAF4 NDUFAF6 NDUFAF7 NDUFAF8 NDUFB10 NDUFB11 NDUFB2 NDUFB3 NDUFB4 NDUFB6 NDUFB7 NDUFB8 NDUFB9 NDUFC1 NDUFC2 NDUFS1 NDUFS2 NDUFS3 NDUFS5 NDUFS7 NDUFS8 NDUFV2 NEDD1 NEDD8 NELFA NELFB NELFCD NF1 NF2 NFE2L2 NFRKB NFS1 NFYB NFYC NGLY1 NHLRC2 NHP2 NIFK NIP7 NIPBL NKAP NMD3 NMNAT1 NMT1 NOA1 NOB1 NOC3L NOC4L NOL10 NOL6 NOL7 NOL8 NOL9 NOLC1 NOM1 NONO NOP10 NOP14 NOP16 NOP2 NOP56 NOP58 NOP9 NPAT NPEPPS NPLOC4 NPM1 NR2C2AP NRAS NRBP1 NRDE2 NRF1 NSA2 NSF NSL1 NSMCE1 NSMCE2 NSMCE3 NSMCE4A NSUN4 NUBP1 NUBP2 NUCLEOLIN NUDC NUDCD3 NUDT21 NUF2 NUMA1 NUP107 NUP133 NUP153 NUP155 NUP160 NUP205 NUP214 NUP35 NUP37 NUP43 NUP50 NUP54 NUP58 NUP62 NUP85 NUP88 NUP93 NUP98 NUS1 NUTF2 NVL NXF1 NXT1 OGDH OGT OIP5 OPA1 ORC1 ORC3 ORC4 ORC5 ORC6 OSGEP OST4 OSTC OTUD5 OXA1L OXSM PABIR1 PABPC1 PABPN1 PAFAH1B1 PAGR1 PAICS PAK1IP1 PAK2 PALB2 PAM16 PARD3 PARD6B PARS2 PAX8 PAXBP1 PAXIP1 PBRM1 PCBP1 PCBP2 PCF11 PCGF1 PCID2 PCM1 PCNA PCNX3 PCYT1A PDAP1 PDCD10 PDCD11 PDCD2 PDCD5 PDCD6IP PDCD7 PDCL PDE12 PDE4DIP PDHA1 PDPK1 PDRG1 PDS5A PDSS1 PDSS2 PELO PELP1 PES1 PET117 PEX1 PEX6 PFAS PFDN1 PFDN2 PFDN4 PFDN5 PFDN6 PFN1 PGD PGGT1B PGK1 PGM3 PGP PGS1 PHAX PHB1 PHB2 PHF12 PHF5A PI4KA PI4KB PICALM PIK3C3 PIK3CA PIK3CB PIK3R1 PIK3R4 PITRM1 PKM PKMYT1 PKN2 PLK1 PLK4 PLRG1 PMF1 PMM2 PMPCA PMPCB PMVK PNKP PNN PNO1 PNPT1 POC1A POLA1 POLA2 POLD1 POLD2 POLD3 POLE POLE2 POLE3 POLE4 POLG POLG2 POLR1A POLR1B POLR1C POLR1E POLR1F POLR1H POLR2B POLR2C POLR2D POLR2E POLR2F POLR2G POLR2H POLR2I POLR2K POLR2L POLR2M POLR3A POLR3B POLR3C POLR3D POLR3E POLR3F POLR3H POLR3K POLRMT POM121C POMP POP1 POP4 POP5 POP7 POT1 POTEH POU2AF1 PPA1 PPA2 PPAN PPAT PPCDC PPCS PPIA PPIH PPIL1 PPIL2 PPIL4 PPM1D PPM1G PPME1 PPP1CA PPP1CB PPP1R10 PPP1R11 PPP1R12A PPP1R15B PPP1R2 PPP1R7 PPP1R8 PPP2CA PPP2R1A PPP2R2A PPP2R3C PPP4C PPP4R2 PPP6C PPP6R3 PPRC1 PPWD1 PRAMEF18 PRC1 PRDX1 PREB PRELID1 PRELID3B PRIM1 PRKAR1A PRKRA PRMT1 PRMT5 PRORP PRPF19 PRPF3 PRPF31 PRPF38A PRPF38B PRPF39 PRPF4 PRPF40A PRPF6 PRPF8 PRRC2A PSMA1 PSMA2 PSMA3 PSMA4 PSMA5 PSMA6 PSMA7 PSMB1 PSMB2 PSMB3 PSMB4 PSMB5 PSMB6 PSMB7 PSMC1 PSMC2 PSMC3 PSMC4 PSMC5 PSMC6 PSMD1 PSMD11 PSMD12 PSMD13 PSMD14 PSMD2 PSMD3 PSMD4 PSMD6 PSMD7 PSMD8 PSMF1 PSMG1 PSMG2 PSMG3 PSMG4 PSTK PTAR1 PTBP1 PTCD1 PTCD3 PTDSS1 PTEN PTK2 PTMA PTPA PTPMT1 PTPN1 PTPN11 PTPN23 PUF60 PUM1 PWP1 PWP2 PXN PYROXD1 QARS1 QRSL1 RAB10 RAB18 RAB35 RAB6A RAB7A RABGGTA RABGGTB RABIF RAC1 RAC3 RACGAP1 RACK1 RAD1 RAD17 RAD21 RAD51 RAD51B RAD51C RAD51D RAD9A RAE1 RAF1 RAN RANBP3 RANGAP1 RARS2 RASA4 RB1CC1 RBBP4 RBBP5 RBBP6 RBBP7 RBBP8 RBIS RBM10 RBM12 RBM14 RBM15 RBM17 RBM18 RBM22 RBM25 RBM28 RBM33 RBM39 RBM42 RBM48 RBM5 RBM8A RBMX RBMX2 RBMXL1 RBSN RBX1 RCC1 RCC1L RCL1 RCOR1 RELA REV1 REV3L REXO2 RFC2 RFC3 RFC5 RFK RFT1 RGP1 RHEB RHOA RHOQ RIC1 RIC8A RICTOR RINT1 RIOK1 RIOK2 RMI1 RMND5A RMP64 RNASEH2A RNASEH2C RNF113A RNF146 RNF168 RNF20 RNF31 RNF4 RNF7 RNF8 RNGTT RNH1 RNMT RNPC3 RNPS1 ROCK2 ROMO1 RPA1 RPA2 RPA3 RPAIN RPAP1 RPAP2 RPAP3 RPE RPF1 RPF2 RPIA RPL10 RPL10A RPL11 RPL12 RPL13 RPL13A RPL14 RPL17 RPL18 RPL18A RPL19 RPL21 RPL22 RPL22L1 RPL23 RPL23A RPL24 RPL26 RPL26L1 RPL27 RPL27A RPL28 RPL3 RPL30 RPL31 RPL32 RPL35 RPL36 RPL36A RPL36AL RPL37 RPL37A RPL38 RPL4 RPL5 RPL6 RPL7 RPL7A RPL7L1 RPL8 RPL9 RPLP0 RPLP1 RPLP2 RPN1 RPN2 RPP14 RPP21 RPP25L RPP30 RPP38 RPP40 RPRD1B RPRD2 RPS11 RPS12 RPS13 RPS14 RPS15 RPS15A RPS16 RPS17 RPS18 RPS19 RPS19BP1 RPS2 RPS20 RPS21 RPS23 RPS24 RPS25 RPS27A RPS28 RPS29 RPS3 RPS3A RPS4X RPS5 RPS6 RPS7 RPS8 RPS9 RPTOR RPUSD3 RPUSD4 RRAGA RRAGC RRM1 RRM2 RRN3 RRP1 RRP12 RRP15 RRP7A RRP9 RRS1 RSL1D1 RSL24D1 RTCB RTEL1 RTF2 RTRAF RTTN RUNX1 RUVBL1 RUVBL2 SACM1L SAE1 SAMD4B SAMM50 SAP130 SAP18 SAP30BP SARNP SARS1 SARS2 SART1 SART3 SASS6 SBDS SBNO1 SCAF4 SCAF8 SCAP SCD SCFD1 SCO1 SCO2 SCYL1 SDAD1 SDE2 SDHA SDHB SDHC SDHD SEC13 SEC16A SEC61A1 SEC61B SEC61G SEC62 SEC63 SEH1L SEM1 SENP6 SEPHS2 SEPSECS SERBP1 SETD1A SETD1B SETD2 SETD5 SETDB1 SF1 SF3A1 SF3A2 SF3A3 SF3B1 SF3B2 SF3B3 SF3B4 SF3B5 SF3B6 SFPQ SFSWAP SGF29 SGO1 SH3GL1 SHC1 SHOC2 SHQ1 SIAH1 SIN3A SINHCAF SIVA1 SKA1 SKA2 SKA3 SKIC8 SKP1 SKP2 SLC16A1 SLC20A1 SLC25A1 SLC25A19 SLC25A26 SLC25A28 SLC25A3 SLC2A1 SLC30A9 SLC33A1 SLC35A1 SLC35A2 SLC35B1 SLC35B2 SLC38A2 SLC39A10 SLC39A7 SLC3A2 SLC4A7 SLC7A1 SLC7A5 SLC7A6OS SLU7 SLX9 SMAD7 SMARCA2 SMARCA4 SMARCA5 SMARCB1 SMARCD1 SMARCE1 SMC1A SMC2 SMC3 SMC4 SMC5 SMC6 SMCHD1 SMG1 SMG5 SMG6 SMG7 SMNDC1 SMU1 SNAI2 SNAP23 SNAPC1 SNAPC2 SNAPC3 SNAPC5 SNF8 SNIP1 SNRNP200 SNRNP25 SNRNP27 SNRNP35 SNRNP40 SNRNP48 SNRNP70 SNRPA SNRPA1 SNRPB SNRPB2 SNRPC SNRPD1 SNRPD2 SNRPD3 SNRPE SNRPF SNRPG SNU13 SNUPN SNW1 SOCS3 SOD1 SOD2 SON SOS1 SOX10 SOX2 SOX9 SP1 SPATA31A6 SPC24 SPC25 SPCS1 SPCS2 SPCS3 SPDL1 SPDYE1 SPOUT1 SPRR2G SPRTN SPTLC1 SPTLC2 SPTSSA SQLE SRBD1 SRCAP SREBF1 SREK1IP1 SRF SRFBP1 SRM SRP14 SRP19 SRP54 SRP72 SRP9 SRPRA SRRM1 SRRM2 SRRT SRSF1 SRSF10 SRSF11 SRSF2 SRSF3 SRSF6 SRSF7 SS18L2 SSB SSBP1 SSBP3 SSRP1 SSU72 STAG1 STAG2 STAMBP STARD7 STEEP1 STIL STK11 STK40 STN1 STRAP STRIP1 STT3A STX18 STX4 STX5 STXBP3 SUCO SUDS3 SUGP1 SUGT1 SUPT16H SUPT20H SUPT4H1 SUPT5H SUPT6H SUPT7L SUPV3L1 SURF4 SUZ12 SYF2 SYMPK SYNCRIP SYS1 SYVN1 TACC3 TADA1 TADA2B TADA3 TAF1 TAF10 TAF12 TAF1B TAF1C TAF1D TAF2 TAF4 TAF5 TAF5L TAF6 TAF6L TAF7 TAF8 TAFAZZIN TAMM41 TANGO6 TAOK1 TAPT1 TARDBP TARS1 TARS2 TBCA TBCB TBCC TBCD TBL1XR1 TBL3 TCERG1 TCF3 TCF7L2 TCOF1 TCP1 TDP2 TEAD1 TEDC1 TEDC2 TELO2 TEN1 TENT4B TERF2 TFAM TFAP2A TFAP4 TFB1M TFB2M TFDP1 TFIP11 TFRC TGFBR1 TGIF1 TGS1 THAP1 THAP11 THAP12 THG1L THOC1 THOC2 THOC3 THOC5 THOC7 TIAL1 TICRR TIMCC TIMELESS TIMM10 TIMM13 TIMM17A TIMM22 TIMM23 TIMM29 TIMM44 TIMM8A TIMM9 TIMMDC1 TINF2 TIPARP TIPIN TIPRL TKT TLK2 TLN1 TM2D2 TM9SF3 TMA16 TMED10 TMED2 TMEM165 TMEM167A TMEM41B TMEM80 TMX2 TNPO1 TNPO3 TOE1 TOMM20 TOMM22 TOMM40 TOMM70 TONSL TOP1 TOP2A TOP3A TOPBP1 TP53 TP53BP1 TP53RK TP63 TPI1 TPK1 TPR TPT1 TPX2 TRA2B TRAF2 TRAIP TRAPPC1 TRAPPC11 TRAPPC13 TRAPPC2L TRAPPC3 TRAPPC4 TRAPPC5 TRAPPC8 TRIAP1 TRIM28 TRIM37 TRIP12 TRIP13 TRIR TRIT1 TRMT10C TRMT112 TRMT6 TRMT61A TRNAU1AP TRNT1 TRPM7 TRRAP TRUB2 TSC1 TSC2 TSC22D2 TSEN34 TSEN54 TSG101 TSLIG1 TSLIG3B TSR1 TSR2 TTC1 TTC27 TTC4 TTC7A TTF2 TTI1 TTI2 TTK TUBA1B TUBA1C TUBB TUBB3 TUBB4B TUBD1 TUBE1 TUBG1 TUBGCP2 TUBGCP3 TUBGCP4 TUBGCP5 TUBGCP6 TUT1 TWNK TXN TXNL4A TXNL4B TXNRD1 TYMS U2AF1 U2AF2 U2SURP UAP1 UBA1 UBA2 UBA3 UBA5 UBA6 UBAP1 UBAP2L UBE2A UBE2C UBE2D3 UBE2F UBE2G2 UBE2H UBE2I UBE2J2 UBE2K UBE2L3 UBE2M UBE2N UBE2Q1 UBE2S UBE3D UBE4B UBIAD1 UBL5 UBR4 UBR5 UBTF UBXN4 UCHL5 UFD1 UFL1 UFM1 UFSP2 UGCG UGP2 UMPS UNC50 UPF1 UPF2 UQCR10 UQCRB UQCRC1 UQCRC2 UQCRFS1 URB1 URB2 URI1 URM1 UROD UROS USE1 USP1 USP10 USP14 USP17L10 USP18 USP36 USP37 USP39 USP5 USP7 USP8 USP9X USPL1 UTP11 UTP15 UTP18 UTP20 UTP23 UTP3 UTP4 UXS1 UXT VARS1 VARS2 VBP1 VCL VCP VCPIP1 VDAC1 VHL VIRMA VMA12 VMA21 VMA22 VMP1 VPS13D VPS16 VPS18 VPS25 VPS28 VPS29 VPS33A VPS35 VPS36 VPS37A VPS41 VPS45 VPS4A VPS4B VPS51 VPS52 VPS53 VPS54 VRK1 WAC WARS1 WARS2 WASHC2C WASHC3 WBP11 WDHD1 WDR1 WDR12 WDR18 WDR24 WDR26 WDR3 WDR33 WDR36 WDR4 WDR43 WDR44 WDR46 WDR48 WDR5 WDR55 WDR7 WDR73 WDR74 WDR75 WDR77 WDR82 WDR83 WEE1 WNK1 WRN WTAP WWTR1 XAB2 XPO1 XPO5 XPOT XPR1 XRCC2 XRCC3 XRCC5 XRCC6 XRN1 XRN2 XYLT2 YAP1 YARS1 YARS2 YBX1 YEATS2 YEATS4 YJU2 YJU2B YKT6 YME1L1 YPEL5 YRDC YTHDF2 YWHAE YY1 ZBTB11 ZBTB35 ZBTB7A ZC3H10 ZC3H13 ZC3H18 ZC3H8 ZCRB1 ZEB1 ZEB2 ZFC3H1 ZFP36L1 ZFP36L2 ZFX ZMAT2 ZMAT5 ZMYND8 ZNF207 ZNF217 ZNF236 ZNF407 ZNF492 ZNF511 ZNF574 ZNF622 ZNF830 ZNG1B ZNHIT1 ZNHIT2 ZNHIT3 ZNHIT6 ZPR1 ZRANB2 ZRSR2 ZW10 ZWINT
